Paper: PMC12404764 (part 2 of 2)
Gene lists read by software from the paper's tables and supplementary files (Rummagene). Names were converted to human gene symbols, whatever the organism studied; row order is not kept.

Column: jci-135-190736-s187.xlsx-Datasets-GSE280021_RR_pre-MDT_vs_L-lep_padj_0_05_log2FC_0_5
Genes (536): AACS, AADACL3, ABCA10, ABCB11, ABHD17C, ACE2, ACER1, ACHE, ACOT7, ACOX2, ACP6, ACSBG1, ACSM3, ACSM6, ACTR3C, ADAM19, ADAM33, ADAMTS4, ADD2, ADGRB1, ADM5, ADRA1A, AFDN, AGFG2, AIRE, AKR1C1, ALDH1L1, ALOX15B, AMIGO1, ANGPTL8, ANKEF1, ANKK1, ANKLE1, ANKRD22, ANKRD55, ANO9, AOC2, AP1G2, APOL3, ARC, ARL9, ART3, ASCL2, ASPA, ASPG, ASPHD2, ASXL3, ATG9B, ATOH8, ATP1A2, ATP2B4, ATRNL1, AUTS2, AWAT1, AWAT2, B3GNT3, BATF3, BBS1, BCL11B, BCL2L14, BOLA1, BPI, BTN3A3, C17orf67, C1RL, C2CD2, CA9, CACNA1E, CACNA1I, CACNB1, CAMK2A, CAPN13, CAPN14, CARD11, CARMIL3, CASS4, CBFA2T3, CCDC39, CCDC85C, CCL13, CCL17, CCL20, CCL21, CCL22, CCNF, CCNL2, CCR4, CCR6, CD1B, CD1E, CD40LG, CD5, CD6, CDA, CDC25B, CDC42EP4, CDCA7, CDHR2, CDHR4, CECR2, CENPM, CFB, CGN, CH25H, CHI3L2, CHRNA10, CHRNA5, CHST2, CHST6, CIDEA, CISH, CLDN4, CLEC10A, CLEC1A, CLEC4F, CLEC6A, CLIC3, CLIC5, CLNK, CLSTN3, CLU, CMTM1, CNFN, CNTFR, CPNE7, CRACR2A, CRAT, CRB2, CRISPLD2, CSF2, CTNND2, CUX2, CXCR3, CYB561D1, CYP24A1, CYP26B1, CYP27B1, CYP2W1, CYP3A5, CYP4A22, CYP4F22, CYP4F3, CYP4F8, CYP4Z1, CYSLTR2, DAPK2, DCAF12L2, DDX25, DEGS2, DGAT2, DGKA, DNAH17, DNAH9, DNASE1, DNASE1L2, DOC2B, DPF3, DRC2, DSCAML1, DTX4, DUSP5, DYNLL1, E2F2, EBF4, EFCC1, ELMO3, ELOVL3, EMILIN3, ENPP1, ENTPD2, EPHA1, EPHX2, ERP27, ESYT3, ETV7, EXOC3L1, FA2H, FADS2, FAM124A, FASN, FCHO1, FIGNL2, FLT3LG, FRAS1, FSBP, FSD1, FUT3, FUT7, FXYD2, GABRA4, GAREM2, GCOM1, GDPD3, GDPD5, GFPT2, GHRL, GJB2, GLB1L2, GLB1L3, GNAO1, GNAZ, GP1BA, GPER1, GPR141, GPR157, GPR20, GPR27, GPR37, GPR52, GPR55, GPR68, GPR75, GPT, GPT2, GRAP2, GRB7, HAO2, HAPLN3, HCAR1, HKDC1, HMCN2, HOXC13, HS3ST3B1, HS3ST6, HS6ST2, HS6ST3, HSD11B1, HSD3B1, HTRA3, IDO1, IDO2, IGF2BP2, IGFBP5, IKBKE, IL12RB2, IL15RA, IL17RE, IL18RAP, IL1A, IL1B, IL21, IL21R, IL22RA2, IL23R, IL26, IL27RA, IL31RA, IL36G, IL3RA, IL7R, IL9R, IP6K3, IPO4, IRX4, ITGB6, JAK3, KCNA2, KCNA3, KCNIP2, KCNJ2, KLHL31, KLK10, KLK14, KLK6, KRT26, KRT4, KRT74, KRT79, KRT85, LAMP3, LCN2, LCNL1, LEF1, LEPR, LGALS2, LIMK2, LINGO4, LIPE, LIPH, LMTK2, LMTK3, LPCAT4, LRG1, LRP1B, LRRC10B, LRRC61, LRRTM2, LTA, LTB, LYVE1, MAP1LC3A, MAP3K9, MAPK8IP2, MARCKSL1, MAS1, MATN4, MBOAT2, MC5R, MCF2L2, MED12L, MGAM2, MGAT5B, MICAL3, MICALL1, MICALL2, MLXIPL, MMACHC, MMP25, MOB3B, MOCOS, MOGAT1, MOGAT2, MRAP, MT1G, MT1H, MUC1, MUC16, MUSK, MYB, MYBPC1, MYCL, MYEOV, MYO7B, NAGS, NCDN, NCS1, NDP, NDRG1, NDRG2, NEMP2, NGF, NLRC3, NLRC5, NME9, NOS1AP, NOVA1, NPAS2, NPFFR1, NT5DC4, NWD1, OBSCN, OR2I1, OSBPL6, OTUB2, OTUD7A, P2RY12, P2RY14, PANK1, PARD6B, PASK, PATJ, PAX1, PAX3, PCLO, PCYOX1L, PDCD1LG2, PDE6A, PDZD7, PDZK1IP1, PHKG1, PIEZO2, PIGR, PIK3C2B, PIK3R3, PITX1, PKLR, PKNOX2, PLA2G2F, PLCG1, PLCH1, PLEKHA7, PLEKHB1, PLEKHG3, PLEKHG4B, PLEKHH1, PLIN5, PM20D1, PNLDC1, PNLIPRP3, PNMA3, PNPLA5, POLA2, PPA1, PPP1R1A, PRAME, PRDM16, PRDM8, PRKAR2B, PROK2, PROX1, PRPF40B, PRR9, PRRG3, PRSS22, PTGDS, PTGES, PTPRT, RAB3IP, RALGPS1, RASAL1, RASGRP2, RASSF10, RBM14, RELN, RFLNB, RGS9BP, RIMBP3, RIMS2, RIPOR2, RMI2, ROBO3, RORB, RORC, ROS1, RUNDC3A, S100A7, S100A7A, S100A8, S100B, S100P, SACK1E, SAMD10, SBK1, SCUBE1, SEC14L4, SELE, SEMA3E, SEMA4D, SEMA6A, SERHL2, SERPINA9, SERTM1, SGCG, SGK2, SGPP2, SIGLEC10, SLAIN1, SLAMF1, SLC16A13, SLC1A2, SLC22A3, SLC25A22, SLC25A48, SLC27A3, SLC29A2, SLC35F1, SLC39A14, SLC44A3, SLC44A4, SLCO5A1, SMPD3, SNED1, SOCS1, SOCS2, SORCS1, SP9, SPACA4, SPOCK2, SPRR1B, SRD5A1, STAB2, STAP2, STX1A, SUSD3, SUSD5, SYN2, SYNE4, SYNJ2, SYTL1, TACR1, TAS2R3, TAS2R5, TBX6, TDRD1, TENM1, TESMIN, TESPA1, TFF3, TGM5, THEMIS, THRSP, TLCD1, TM7SF2, TMEM125, TMEM132B, TMEM150B, TMEM178B, TMEM200C, TMEM229B, TMEM236, TMEM63C, TMIGD2, TMPRSS13, TMPRSS3, TNF, TNFRSF25, TNFRSF4, TNFSF14, TNK1, TRABD2A, TRANK1, TREML2, TREX2, TRIM16, TRMT44, TRPM6, TSPAN2, TSPAN33, TSPOAP1, TUT1, TVP23A, UGT8, UNC5CL, UPB1, USP20, USP43, VAMP5, VSIG10L, WDR27, WFDC2, XCR1, XDH, XKR6, YBX2, YJEFN3, ZC3H12A, ZDHHC23, ZFR2, ZNF239, ZNF365, ZNF366, ZNF536, ZNF683, ZNF711, ZNF718, ZNRF1

Column: jci-135-190736-s187.xlsx-Datasets-GSE151528_66_final_RR_antimicrobial_genes
Genes (66): ADM, APP, B2M, CAMP, CCL1, CCL11, CCL14, CCL18, CCL2, CCL20, CCL21, CCL22, CCL26, CCL3, CCL5, CD40LG, CTSB, CTSD, CX3CL1, CXCL1, CXCL10, CXCL12, CXCL13, CXCL14, CXCL17, CXCL2, CXCL3, CXCL5, CXCL6, CXCL8, CXCL9, CYBB, CYP27B1, DEFB1, DEFB4A, FLG2, GBP1, GNLY, GZMB, HAMP, IDO1, IL26, IL32, KLK5, KRT6A, LYZ, MMP1, MMP2, MMP3, MMP8, MMP9, NPC2, P2RX7, PI3, PLA2G2A, POMC, PRF1, RNASE6, RNASE7, S100A7, S100A8, S100A9, TAC1, TXN, VDR, XCL1

Column: jci-135-190736-s187.xlsx-Validation_analysis-32_common_elements_in_GSE125943_GSE280021_T-lep_vs_L-lep_and_64-gene_antimicrobial_response_signature
Genes (32): ACKR2, ALOX5AP, CAMP, CCL1, CCL17, CCL19, CCL22, CCR2, CD1B, CD40LG, CP, CSF2, CYP24A1, CYP27B1, GBP1, HBB, HBEGF, IDO1, IL13, IL18R1, IL22RA2, IL23R, IL26, LCE3A, LCN2, LTF, MSC, OSM, SELE, TFPI2, VDR, XDH

Column: jci-135-190736-s187.xlsx-Validation_analysis-43_common_elements_in_GSE125943_GSE280021_RR_vs_L-lep_GSE151528_66_RR_antimicrobial_genes_and_64-gene_antimicrobial_response_signature
Genes (43): ACKR2, CAMP, CCL1, CCL17, CCL19, CCL22, CD1B, CD40LG, CP, CSF2, CYP24A1, CYP27B1, GBP1, GBP2, HBB, IDO1, IL18R1, IL1B, IL20, IL22RA2, IL23R, IL26, KRT16, KRT6A, LCE3A, LCN2, LTF, MMP1, MMP3, MSC, PI3, PLA2G2A, S100A7, S100A7A, S100A8, SAA2, SELE, SPRR2A, SPRR2F, TFPI2, TNFAIP3, VDR, XDH

Column: jci-135-190736-s187.xlsx-Validation_analysis-16_elements_exclusively_in_64-gene_antimicrobial_response_signature
Genes (16): ACO1, ACOD1, ADGRG3, CEMIP, FN1, FPR2, HP, IL6, LBP, PDPN, PTX3, RNASE2, S100A12, SERPINE1, SLC22A4, TDO2

Column: jci-135-190736-s188.xlsx-RR_screened_genes_by_ML-C-Gene
Genes (66): ABI3BP, ACOD1, ADAM12, ADAMTS4, AKR1B10, BMP8A, CAMP, CBLN2, CCL1, CCL17, CCL19, CCL22, CCL7, CD40LG, CEMIP, CHI3L1, CHI3L2, CP, CSF2, EPGN, FDCSP, FN1, GBP1, GBP2, GLT1D1, HBEGF, HP, HTRA3, IL12B, IL13, IL1B, IL20, IL22RA2, IL24, IL26, IL6, LBP, LCE3A, LCN2, LGI2, LIPG, LTF, MMP1, MMP12, MMP3, NDP, ORM1, OSM, PI15, PI3, PLA2G2A, PROK2, PTX3, S100A12, S100A7, S100A7A, S100A8, SAA2, SERPINE1, SLAMF1, SPRR2A, TFPI2, TMPRSS4, TNFAIP6, TNFSF14, XDH

Column: jci-135-190736-s189.xlsx-Sheet1-Gene_Symbol
Genes (77): ACKR2, ACO1, ACOD1, ADAMTS4, ADGRG3, AKR1B10, ALOX5AP, CAMP, CCL1, CCL17, CCL19, CCL22, CCL7, CCR2, CD1B, CD40LG, CEMIP, CHI3L1, CHI3L2, CP, CSF2, CYP24A1, CYP27B1, FN1, FPR2, GBP1, GBP2, HBB, HBEGF, HP, IDO1, IL12B, IL13, IL18R1, IL1B, IL20, IL22RA2, IL23R, IL24, IL26, IL6, KRT16, KRT6A, LBP, LCE3A, LCN2, LGI2, LIPG, LTF, MMP1, MMP3, MSC, NDP, ORM1, OSM, PDPN, PI3, PLA2G2A, PROK2, PTX3, RNASE2, S100A12, S100A7, S100A7A, S100A8, SAA2, SELE, SERPINE1, SLC22A4, SPRR2A, SPRR2F, TDO2, TFPI2, TNFAIP3, TNFAIP6, VDR, XDH
